Paper: PMC3372225 (part 3 of 3)
Source: Rummagene, which extracts columns of genes from supplementary tables. Genes are given as human symbols even where the study used another organism, and not in the table's order.

Column: gm315-S2.XLS-Table_S1-RPE-Choroid-Unnamed_4
Caption: Unfiltered RPE-choroid and retina datasets were quantile normalized separately and log**2**  Additional file 2Table S1. Differentially expressed genes between AMD and age-matched normal donor samples in the RPE-choroid (sheet 1, Table S1, RPE-choroid) and retina (sheet 2, Table S1, Retina)  Click here for file
Genes (2198): PHLDB3, PXN, PTPN3, KRT19, SLC14A1, JMJD1C, CASP5, C22orf15, PLA2G7, ESRRB, H2AC19, RASSF1, SOX9, RNASE2, PLPPR2, RPRML, NCKAP1L, ARHGDIA, CDSN, OTULINL, GNB3, CHFR, PPP6R1, GABRE, EAF2, NOD1, SFTPD, CTSO, ICAM1, DNASE1L3, TIA1, ASPRV1, NOS2, F11R, BIRC5, P2RY6, EMP1, FZR1, ATP10B, TSC22D1, RIPPLY3, HSPA8, TDO2, RAPGEF5, ADARB2, IGSF22, IL1B, BET1, BCKDK, LOXL4, BTN3A2, CDH3, PRAP1, TUBB2A, VSIG2, FAM181B, SLC38A1, FAM221A, CCL26, DAPL1, LAMB1, PRKCQ, ABCC5, ADRA2A, RIPOR3, CTNNB1, SAA2, PBX4, BMX, S100A6, SEMA6B, LZTR1, DNPEP, CRYAA, TPGS1, FLT4, APOL6, KCNB1, QRFPR, EME2, S1PR3, SCAF11, FMO1, MND1, IFNAR2, ZNF83, TCHP, USHBP1, HCRTR2, DCANP1, COL4A1, AQP3, ANKRD33B, CYBB, RBBP8, HIGD1A, BEX5, HLA-DOA, PRSS33, ACE2, HSD17B7, SIRAL2, RBIS, CCL3, TGFBI, DIMT1, HEMK1, TRABD2A, FKBP14, SHKBP1, AJUBA, ATAD3B, LRAT, MASTL, RNF152, DUSP2, KYAT1, COX15, PABPC4, TTYH2, ATP2A2, ISG15, PCBD2, HCK, ZNF684, F8, LRRN1, CASK, CHADL, SQLE, KCTD15, TDRD10, FHOD3, SGCG, CIRBP, LNX2, POU5F1, ATP6V1C2, SLC11A1, MARCHF6, PKDCC, FAM124B, KCTD4, SCD, PTGIS, FPR2, TGM2, HGF, MAMDC2, CMTM3, LACTB2, PICALM, DBNL, CDC42SE1, DHH, PRRT2, ULK1, NTN3, SLC1A1, ANGPTL6, PDE8A, HIC1, MMRN2, ZBTB24, CXCL3, CASQ2, CIITA, WDR19, FNDC5, CNN1, ITPKC, CXCL9, MYL10, UTP14A, CSTA, EIF2AK2, ROR1, CYYR1, RAB2B, IKBKB, KLF4, OASL, ALOX15B, CSPG5, GPR34, ADAT2, PHF21A, TRMT61B, CDH19, PLA2G4C, ASB1, CAMK2N1, ZNF236, WNK4, PSMD8, CCDC85C, EGFL6, ANTXR1, ARID4A, CD38, KIFC1, MLANA, MEMO1, SECTM1, PLEK, SLC22A3, EDNRB, GGT6, ABCA8, ALPL, GLIS1, KLK7, MAG, MYO7A, ZNF276, NCLN, KCNN4, DLGAP3, PGM2, RBM38, SYNM, CXCL1, DIS3, KMT2A, PYROXD2, ATG4C, CCL17, TSLP, CENPU, KRT16, LCK, FCGR2A, BICRA, WDFY4, SLK, KIDINS220, IGSF6, CENPT, ARRDC3, SLC6A15, TNXB, JCHAIN, PREX1, ANXA8L1, DLX1, SLC6A13, HPDL, CXCL12, CFAP92, HSP90AA1, IMMP2L, EWSR1, CDC50B, PLEKHA5, ITGB1BP1, MS4A1, ADAMTSL3, DTX3L, SGCA, CXCL11, PEX6, TMPRSS5, CYP4F11, KIF23, POPDC3, PPP6C, TIAM1, KCNJ13, SPON1, FADS2, CHCHD7, SUMO3, CXCR2, MMP9, BCL10, MPPED1, C1orf87, CALCA, TPCN2, GNA14, CD59, DR1, HBA2, ICE2, CHST11, CHI3L1, ANPEP, LRATD1, H2AJ, PABPC1L, NLN, ACTR3, EFHD2, HIP1, RELL1, TUBB, MT1B, MKNK2, SKI, CCL2, GBP5, MXRA5, ADGRG6, C1QTNF12, CMKLR1, IRAK1, ASPA, SSUH2, SCARB1, CHMP4B, PNMA8A, HLA-DPB1, CERK, HSPH1, FAM193B, STEAP3, ZNF568, SLC25A29, ADAMTS1, HRK, TIE1, SLC30A2, AQP7, CCR1, CYP4B1, AOX1, RTL6, C20orf96, MAPKBP1, ZBTB20, CCL4, CD3G, PLCXD3, PODXL, FOXF1, EEF1D, LTBP1, GAPDHS, CA1, CNDP1, RCC1L, NMI, CLSTN2, GOLGA6L9, DUSP5, EZH1, EDNRA, ABCC11, CPXM1, KDELR2, ZFP57, SLC2A5, MYRFL, GSR, LAG3, UCHL1, KIF1A, OMG, HERC2, IL7, FCGBP, SHOX2, S100P, SNRPA1, INMT, RND3, MYO5C, GSTT2, H2AC14, ZNF768, H2BC26, BTNL3, TLL2, DPY19L4, FCGR3A, INHBB, PIWIL2, MNDA, ETNK2, MAP4K3, GALNT15, CLEC4E, PAPPA, SEC24D, GNAT1, SULT1A4, CCDC71, RPSA, SLC31A1, WIPI2, ZNF703, HPGDS, RCCD1, ADH1C, SALL4, NR4A2, ARL11, PLEKHH1, ABHD15, TMC6, SFRP5, UBE2K, PRRG4, FN1, SHISA3, MPZL3, TRPM1, TGFA, RAB42, PDXK, BUB1, DUSP22, MAMDC4, FBLIM1, VASP, CHRAC1, FGFR3, HCAR1, ZNF449, SAG, MIA, KRTAP11-1, SEC24A, MILR1, CRISPLD2, PLGLB1, CRYBB2, IL13RA2, TRAF1, C2, MYCBPAP, ABCG2, ITGB3, AHNAK, ARMC9, TNFAIP2, ATG4B, NR4A3, SYNCRIP, MYC, SRD5A1, COL3A1, CCL5, BIN1, MLIP, ARHGAP6, FOXD1, GADD45B, MPPED2, DRD3, GRAMD1A, DCBLD2, APOC1, FAM241A, PYCR1, GLIPR1, ITGB8, RNF150, SMARCD2, FSTL1, TFRC, PTPRE, NKAIN4, H2BC21, P2RY13, GHR, SNX8, CAVIN2, SLC35G1, DLL4, HDAC10, HTR3A, NLRP1, APOBEC3G, SPAG8, CCN2, AFF3, CD8B, GSTA5, KCNMB2, SPINK2, HBB, KAT6B, LILRA4, ANKRD13A, DCAF12, TYR, VPS4B, MMP15, FAM110C, CHRDL1, NREP, KCNV2, COL11A1, TMEM44, FRYL, GUCA1B, BTN3A1, FITM1, CD96, RTF1, FRZB, SEL1L, UBQLN1, GMPPB, SERPINB8, BASP1, TLR1, SLC16A5, HTRA4, AIM2, MMP1, GSC, ARHGEF25, PAQR5, TP53I11, DNAJB4, ZMAT3, CD93, GPR107, CCL14, DDAH1, ELP5, OXT, CDCA7, C5orf24, TRAF3IP3, LAIR1, TNFAIP3, PMFBP1, ST6GALNAC3, TNFSF14, RGS11, CDKN1B, SULT1A1, TGIF2, ZNF175, NFIB, TFPI2, ITGB1BP2, FCRL2, KLF16, FOLR1, SOCS3, LAMP5, SLC26A7, NLRP12, STX4, SNCA, FGD5, CCRL2, ANGPTL4, ZNF217, PRPH, RGL4, TAGLN2, CLDN23, SFTPA1, PIK3C2A, PUM2, WFDC2, ZMAT1, HAPLN2, NT5DC2, LGALS7, DPYS, CASP4, PCNT, LYZ, IL1R2, METTL1, SGK3, SAT1, OLFM4, MBNL1, CIMIP2B, ZDHHC11, LRRC1, RAB29, CCDC82, KIF1B, NMRK2, VSIG10, CHI3L2, STEAP4, AVIL, TPD52L2, OLIG1, SOCS1, MAPK13, FKBP11, ZNRF1, SHANK2, CRCP, ZNF813, LRRC58, CAB39L, RASD1, PAX3, PRELID3B, TOE1, STAT1, TTC7A, CTSC, CCN1, UGT2B10, SIGLEC15, MARVELD3, DOCK3, ADM, GLI2, WIPF2, PDE6G, IFIT2, HELB, NOVA1, ADGRE1, TRPM7, SLC7A6, HCAR3, COLEC11, EHHADH, GBGT1, CD72, NSUN6, RAX2, MDM2, LGALS2, MYRIP, FER, C1QTNF2, SP100, STK38L, C15orf61, DDR1, MS4A4A, TRERF1, CHMP2B, SCGB1D2, PDZK1IP1, ADAM28, VGLL3, EPSTI1, SMCHD1, PCDH10, EGR2, CFAP418, CCDC88C, MYLIP, VENTX, SPNS2, CCDC136, CDC45, RRN3, CPVL, ELN, MS4A2, SLC35G2, UBA6, STK32A, VEGFC, LPP, DENND1A, CTBS, NHP2, TASOR2, TEX101, TM7SF3, ASAH1, PIK3AP1, VCP, CD86, UTP4, HMGCS2, HRCT1, CD28, HFE, CKMT2, TMEM8B, CDH18, NDOR1, PI3, COL20A1, TXLNB, IL1R1, IL16, AKR1C3, CIAO1, ARHGEF15, NLRC5, RAC3, RPS6KA1, NR4A1, RHEX, MAP4K5, PTGIR, HLF, GSTT1, TMEFF2, CYTH4, GAD1, ZNF652, LILRB1, ANKRD10, SLC19A3, LILRB2, IRF4, BTNL9, PPP4R1, RPS13, CA12, SMYD4, CCL8, TNFRSF10A, CRLF1, PI16, HBZ, THBS3, RASEF, MPEG1, LACC1, TBXAS1, CA4, ATF3, RASGRP2, DACH2, MFSD2A, CEBPE, CCND2, DAB1, MT1G, FILIP1, RPN2, GNPTAB, HDDC2, GPD1, FMOD, H2BC5, PDE2A, ANKRD54, ABCC3, RPS6KA5, DCN, SMOC1, MFAP3L, NBEAL1, SMOC2, GAL, L3MBTL2, DST, FMO4, CCDC102B, ZNF92, SLC37A2, SOSTDC1, MCRIP2, CLEC14A, SERTAD4, FKBP10, PACSIN3, LRRC2, COL12A1, CTSS, NCAPG, UBA7, ZNF26, KIR2DL2, TSPYL2, ATG10, C1orf162, SIGLEC9, KLHDC7B, SMAD6, TMED7-TICAM2, TCTN1, PDE7B, KDELR3, EGR3, DENND2A, SLC19A1, FZD10, IGFBP2, DOK1, ITGAL, AMT, EIF2AK3, VAV1, USP53, SPP1, CDH23, ANXA11, FAH, TGFB2, AIDA, CDR2L, CYP2S1, ENOSF1, SLC4A2, IGLL1, CRYGS, CYTIP, ACTA1, PGM5, SMIM3, ARMCX5, ZCRB1, KLHDC8B, CMTR1, RCHY1, KIF25, GPR84, CNTN3, NHLRC3, IFI44L, GLIPR1L2, IRX5, GPR65, LY75, LRR1, FYRD1, ZNF641, APMAP, ADAM9, WLS, TUBB3, DUOX1, ZNF500, CTSL, RAB33B, WIF1, CAPRIN2, ADAMTSL1, COL5A2, ATG5, CCDC25, SOCS6, KCNK17, BPIFB4, FAM204A, LAPTM4B, SASH3, SST, RASL12, VPS29, MUSTN1, CPPED1, MUC4, ARHGAP30, SPACA6, MRC1, LRRN2, ALPP, SIGLEC10, PPARA, DCTD, LTBP2, CCNH, GJB2, TECPR2, HTRA3, IDO1, CHRDL2, DCAF5, FAM110D, CAMP, CHTF8, ATP8B2, TTC23, IL27RA, AREG, GPR88, ADAD2, PLCD4, MYOC, SULT1B1, CYB5R4, ABT1, FRMD4A, PPIB, PKHD1L1, TIGAR, COL8A2, PUS7, ITCH, VIPR1, ACAN, HMBOX1, FADD, KIZ, RAPH1, NEXN, TMEM47, PGAP2, SLC1A3, CCNL2, CLXN, GALNT2, TPD52L1, TMEM125, SMCO3, MDFI, KIF5C, CPED1, PENK, MMP28, EDN1, SLCO1A2, LARGE2, GOLGA8A, REEP3, APOE, METTL27, KLRC4, OTUD4, CEBPB, FAM161A, SCYL2, IL2RA, RGS4, SAYSD1, TMEM80, CCR2, CD177, ARHGAP22, CYP26A1, P2RX7, BIRC7, EXT1, ENGASE, GAS1, CAMLG, CALD1, CD3E, DLK1, MMP3, IER3, SDC3, FGF9, PLPP5, ORAI1, DNAJB1, GNLY, TAX1BP3, GZMB, TK1, GCNA, TIMM8A, EIF4EBP2, NUCKS1, SLC7A4, PGLS, GAS6, HAUS6, KLK11, MT3, BMP2K, AKR1C1, MYO1G, DUOXA1, ELAVL1, IRAK3, OMD, CCM2L, FKBP1A, SCGB3A1, RIPK4, ADAMTS8, ALG1, UNC13B, CCDC8, LIPH, CLCN2, DES, STRA6, FAM107B, LYVE1, PMP2, SNX20, NEFL, CPLX3, PGA3, USP34, HSPA6, ENPP5, PLAC8, CNTN2, C1RL, THUMPD1, FKBP5, SLC6A20, CD209, SLC46A3, LILRA5, CX3CR1, CLTRN, PLIN2, BFSP2, VWA8, BNC2, SYTL3, HK2, IFT54, TASL, KAZALD1, KATNAL2, ITGA8, PPIL4, HSP90B1, TRIM6, PILRB, APOBEC3C, ARL4A, SIGLEC11, P4HA3, CITED1, NRP1, TNFSF13, SPATA33, CCT6B, ALB, NSUN4, IRF5, H6PD, DPH6, TMEM128, H2AC11, CDKN2A, MYO1E, GLDN, SWAP70, SYT15, OGDHL, PLCH2, KLC3, BCL2A1, MYOZ3, STON2, ATP5PB, FGG, SYTL5, SLC22A23, SNX10, P2RY14, OSGIN1, SLC47A1, WIPF1, PCLAF, GSTA3, GALNT10, C2CD4C, SPATA13, LAX1, EIF2S2, CTHRC1, MAGED4B, SLC5A10, WDR4, ADCYAP1, CNTNAP2, KRT1, CD24, DIAPH2, CYTL1, CENPB, PRR11, SDCBP, CCL19, ITM2B, PAPSS2, AMY1C, TRMO, CLMP, SLAMF7, RHBDL2, NHSL3, ZNF74, NETO2, PEAR1, SERPINB9, TNNI2, TGFB1I1, SP140L, GPAM, FADS1, MAPKAPK3, NKTR, CD300LF, KANK2, ADH4, SIT1, LILRB3, RERG, CEP104, EXTL2, AHSP, STAC3, EYA2, CCL28, UBOX5, MNT, PNISR, DHX9, NDRG1, LOX, CLEC2B, KLHL6, APOLD1, ALYREF, SOX17, FMO2, PIEZO2, ABCA2, B3GNT5, TOM1L1, MLLT11, SRGAP1, CORO1C, IL1RN, SIN3B, SDHA, NKG7, ODAM, CEBPD, PHLDA1, PNMT, LEPR, HTR7, PON3, AKAP8L, IRF1, RAC2, KLF2, CARD9, OPHN1, RGS18, SULT1C2, PNPLA3, SOCS2, GPC6, CASP10, RPS6KA3, FRY, MED25, TCL1A, PLSCR4, ANKRD36, PLXNA4, SMPDL3A, DCAF6, ZC3H12A, DDIT4L, GLI4, B4GALT4, ARPP21, AKAP12, MRPL42, HNRNPDL, FNDC1, LTF, NRP2, OVOL1, FRMD6, PDS5B, SCN9A, ASAP1, CTSW, ZG16B, TYRP1, SNED1, FDCSP, ADAMDEC1, GPATCH2L, ZNF541, PAPLN, IL33R, NUTM2A, ILDR1, RBM22, SCARA3, OSM, ASCC3, TPM4, EGFL8, ZNF484, PAXBP1, JUNB, STAM2, TFPI, SHF, KRT15, NOC2L, WNT6, COMP, TSPAN32, PTP4A1, MMS22L, TNFAIP6, EDC3, SIAE, ARHGAP26, TM4SF4, SYTL1, ROBO4, NME8, SLC23A3, RPL27A, CST3, PLXNC1, APLN, NSUN7, LYN, TAF13, AFAP1L2, SLC13A3, APBB3, RIC1, WDR3, ARFRP1, KIAA1755, PON1, THBS2, DUSP1, NPM3, DAAM1, SEMA5B, INA, DBH, DCT, SLAMF1, EDN2, FCN1, CCDC40, NNMT, SORL1, LRRC14, ZNF215, PROSER2, CNOT2, BCL2L11, C2CD4B, KRCC1, GPR20, FOSB, CDC6, TMED9, ZMYND15, ICA1, TP53TG3, COL25A1, ANO1, C12orf76, MDFIC, PHF10, ATP4A, PDLIM5, LGALS8, CCDC125, RPAIN, FAM32A, RAB5B, C3orf38, SVEP1, TMEM217, ANXA1, RGS12, RFTN1, GPAT4, RBBP6, MS4A7, PBX2, SPMIP4, ITGA9, GNB4, LSS, GZMK, H3C4, CD69, B2M, EFR3B, ETV7, SGCD, FGR, MITF, PLLP, HEYL, GABRQ, SOWAHA, ASTN2, CORO1A, NUDT18, HUS1, MAGT1, SLC16A14, BIRC3, FCRL5, PARP8, NAV2, TEKT4, ERBB4, FERMT3, ALDH1A3, LRMDA, CLDN5, SPTB, PNKD, HMGB2, KLRD1, CCL3L3, TPM3, CFAP61, SLC6A16, CCSAP, RPS2, NABP1, C14orf132, LRRC20, CD84, POLR3E, GYPE, S1PR4, MOB3C, TBX1, HOMER2, TAFA2, SAXO4, SLC16A12, KDM4C, TNFRSF17, CDHR5, SLC25A51, FCGR2B, CCR7, RNF14, LGALSL, ANKRD13D, DIPK2B, BZW2, FCRLA, SH3KBP1, CCL23, COX19, FYB1, MFSD12, RAD51, DEFA4, CD8A, MIOS, TOGARAM2, S100A9, CSAG1, RAX, CHN1, SMG6, SOX1, KCNIP3, ANKK1, ARSJ, WDR1, NRXN3, GM2A, SLX9, SHISA2, ANKRD22, DKK3, GNG2, CCDC32, MAZ, VHL, TRIM41, DPEP2, PPP6R2, PITPNA, LCLAT1, FEM1B, RBM8A, TIPE2, EHD2, CD151, TBC1D7, VWF, ACVR1C, NFKBIA, SLC22A6, ALDH1L2, LRRC8E, RRP15, TPCN1, SERPINE3, ARMCX3, DMD, CLASP2, HLA-DRB5, GSTM4, MPRIP, ACCS, ABHD2, HPS5, ATP2C2, PAX4, FAM81A, BCAS4, QPCT, MTCH1, MYOT, ASPG, E2F3, SCGN, CHST2, HSF4, FAM13B, GCH1, SLC22A8, LRRC15, CPM, LBP, PJVK, SDC4, NHERF2, SIMC1, LRRC55, TTYH1, PRKAG2, WDR27, C1QTNF1, NLRC4, PLP1, GLDC, GDPD3, MMP25, LY6K, GATA2, AOC3, TUBA3D, SMCO2, RAPGEF6, HLA-DQA1, CRHBP, SLC2A12, POSTN, GAS2L3, FAM3B, ICOSLG, HHIP, WDR90, DDAH2, IL18R1, KCNE1, SLC39A12, SLCO2B1, NCF1, RGS5, SEMA3G, TF, KBTBD12, FABP5, LOC389831, JUP, CYP26B1, ACSM5, PTPRB, LUC7L3, EBI3, BEX1, ENTPD6, RPS6, IRAG1, DDIT4, PDK4, SFRP1, ANKRD6, HAUS5, DENND1C, OR51E1, CHDH, ADORA1, PRSS36, HPR, KAT2A, GPR157, NEURL1B, HNRNPAB, HK3, C9orf85, LAPTM5, RBM6, SAA1, MYOZ1, SRGN, ASNS, SCT, MT1E, LEF1, HMOX1, NOSTRIN, DMBX1, DDIT3, MCMDC2, RNLS, UTP15, NANS, MRPL43, BCAN, PIK3R5, LBH, APC2, SLCO1C1, ZDHHC20, SRSF10, ZNF211, SLC31A2, ALAS2, SMYD3, PDE1A, TMSB15A, IFIH1, HSD17B1, WNT4, ABCA6, HR, ACP6, PCCB, RFLNA, ERAP2, ZBTB7A, ZC3H7A, SLC20A2, NASP, TMCC2, WBP1L, PGK1, VASH2, CEACAM8, TRIM7, NRN1L, BZW1, SPATA18, MCMBP, ZMYND11, BDKRB2, CAPN12, SPIB, UBE2J2, SLC26A2, DUSP8, RCAN1, WHR1, PIGL, RUNX1, ADRA2C, UEVLD, LMO3, C1orf226, C7, MAMSTR, S100A2, GJB1, EPO, MSR1, EZR, GPBAR1, FLCN, MT1M, VMP1, CYP4X1, ZNF586, ENPP1, TMOD1, KLRC2, XCL1, LITAF, CALCRL, ADAMTS5, APBB1IP, NBN, NELL2, HHATL, LTK, HBA1, SLC45A3, SERPINF2, CD48, APLF, CLEC4D, RPL23, DRAM1, NPY5R, CD33, RXRA, KSR1, CFAP300, NCS1, ACSL5, SPAG11B, WEE1, APAF1, GALNT14, DDX21, ZSCAN4, PTPRC, ABI3BP, SPTLC2, C11orf52, PPIAL4A, KLRC1, CXCL14, GATA3, PSPH, NCKAP5, PCK1, PTGDR, TSPAN14, TPRKB, HNRNPA3, ING5, TWSG1, ABCA4, ORM1, SELE, CYB5R3, CHRNA3, MAP7D3, CNN2, SLC39A1, VEGFA, WWOX, LHFPL6, PPM1K, SLC24A3, SLC25A5, CRYZ, HLA-DQA2, SEMA4A, MRC2, PLCXD1, ANO2, INPP5K, GSTCD, IGFBP3, GNL1, OLFML3, TUBA1B, LRRC25, PAM, DEFA3, SORBS1, TTC12, DNAJA3, ANGPTL2, HDC, FZD2, CD44, DDX17, NFE2L3, PLIN4, GRAMD1C, TREML1, CTSB, GBP1, RND1, RETREG1, PTGS2, PAK4, NOG, ZNF577, OPCML, RORA, CTDSPL2, SOX7, SV2B, KRT86, TDRP, VWA5B2, FAM13A, AGAP4, NR2F2, PRMT2IP, CA2, NOL10, YKT6, ADAMTSL5, CASP8, NEDD9, RERGL, TOM1L2, MUC1, PTAFR, PRRG1, CA5B, TPTE, XAF1, CXCL2, RNF34, MTCH2, S100PBP, GSX2, ADAMTS9, COL5A1, RAB11FIP5, SH3D19, MAFG, RETN, NAGS, STS, MYO1B, H2AC6, KMT2C, SEC14L1, GPIHBP1, PLVAP, PHOX2B, P2RY8, TREM2, FMO3, MIER2, GART, PLSCR1, CD3D, ADAMTSL4, TLR2, TNFRSF10C, CLEC2D, BMS1, HBD, CRACD, BICC1, METTL21A, FGF1, CTSV, TNIP3, DOK2, TMEM88, RCL1, TRIM45, KCNJ14, VPS13D, TPGS2, TRMT2A, IL4I1, NCF2, MYL2, RIPK3, LPAR1, IKZF1, DIP2B, YIF1B, PITX1, AQP1, COG2, S100A1, LRG1, LST1, TAGAP, NDST4, FSTL3, CDH1, UBD, CXCL10, CLK2, FLAD1, EXOC3L1, TDRD9, GZMH, MECOM, GZMA, MAEA, FBXW11, MED4, C17orf67, ITLN1, RALBP1, PKD2, G0S2, NGRN, KIF7, ROBO1, PAQR8, TPSG1, RRP12, THEM6, DPYSL3, MTHFD1L, FDX1, SH3RF3, KLRB1, STK17B, ZWINT, TUBA4A, SUPT20H, CX3CL1, BIN3, SPRY1, ATM, ENTREP1, GALNT1, PDPN, SLC37A1, HSP90AB1, SAMHD1, OR10A5, THAP8, SRRM1, CSAD, SLAMF8, TFCP2L1, EPB42, SYNPR, TAF15, CDC14B, MEDAG, HYKK, DAPK3, CALHM6, SLC7A5, PPP2R2B, PDE4C, STRIP2, BRSK1, TOMM34, NSMF, RDH11, NIPSNAP3A, CKB, PARP14, GRP, AMPD1, IRF2, SCNN1A, SH2D1B, WNT5B, PILRA, REPS2, PAK2, NPR3, ADAR, LHX6, SLC1A7, NUDC, RMI1, SLC35E4, FBXO40, LRP8, PALLD, CTC1, PHF19, PHKA1, FGD1, KLHL22, ARL6IP1, FOSL2, AGPAT3, FARP1, NAIP, PBLD, OSTM1, PPBP, ETV6, HSPA1A, CD163L1, FOLR3, UNC5B, BOC, GSDMB, CD53, CD300LG, ENO1, KRTAP5-9, MYH9, GEM, CD163, ZNF138, FCER1G, ACTB, CCDC126, HIF3A, ACTBL2, SNAPC1, RAB3D, UGDH, NCOA7, HES6, VCAM1, CCDC3, ACTC1, ARR3, TMEM25, CYP4Z1, INSL3, PKD1L2, CYTH2, TMEM102, DMAP1, OGFOD2, ITPRID2, CADM1, SHC1, TRIM66, ESPNL, ITGB3BP, CERS5, AK3, REN, ITIH4, HSPA5, L3MBTL1, SERPINE2, GPR4, ENTPD1, ETNPPL, SMIM43, THEMIS2, GABPB1, CXorf65, RAPGEF1, CD1D, RBM3, METTL22, MIDN, RPA4, TRIM27, LCE1C, EHBP1, PRPS2, RGS9BP, ITGB1, MET, CST6, TMED2, IL18RAP, GIMAP8, GPATCH4, PLCL1, GTF2H4, TSPAN5, CRELD1, ADH1A, CPLX1, GRAP, GMPPA, SDC1, NRDE2, TSNAX, TUBA1C, MAFB, TMEM26, SUGP2, SNCAIP, RSPO2, RAB3IP, IGF2, ZNF880, FAM151A, SAA4, POU2AF3, ARB2A, PGR, HSPB7, SMC4, PDGFD, AASDHPPT, PMEL, HLA-DOB, DIDO1, ARL9, MKX, PDZD7, GSTZ1, SLC6A12, SCGB1D1, MTERF1, PLXNA2, MT2A, PTP4A2, GFPT1, RCC1, HGD, PLPP1, MYO1C, SFRP2, BCO1, CHIT1, RRH, IGFALS, ABCB10, CSNK1A1, HILPDA, GCA, IL21R, ADAM22, BDKRB1, JPH2, SDAD1, DIO3, VIP, NEDD4L, IL6, FAM91A1, CCP110, CDH15, ATP1A2, SRSF8, TNNT3, SOX8, SORBS2, PIAS2, TREM1, TNFRSF11B, TRIM14, RLIG1, RHOQ, EEF1A1, FGF7, TNFSF13B, ADRA2B, GBP3, MALL, SERBP1, NPFF, CUL4B, TSEN54, SLC25A42, CPNE5, MOV10, RNPC3, GEN1, WFIKKN2, TAF8, DNAJC7, CXCL8, CNGB3, UGCG, MNMIP1, BCAT1, GNGT1, TRIB3, RDH13, TGFB3, EXD2, PHACTR2, EPB41L4A, DUSP18, RDH10, LHFPL4, FPR1, BAZ1A, P4HTM, ANKRD36B, SHPRH, RAPGEF4, FABP1, RARG, TUBD1, PSMB9, PLAU, LILRA1, MEST, CEMIP, GPR68, CABP7, LIMS3, MARCO, TRPM3, ANGPT2, LAMP1, IFI6, ACSS1, WDR46, TUBB2B, MAVS, ADAMTS4, S100A4, MARCHF2, LRRC17, RP2, GFRA3, MPZL2, F11, MUC20, PCDH7, NEFH, DDX42, ALKAL2, AHCTF1, PDAP1, ST3GAL5, CSF3, BLNK, LYPD1, GDAP2, AKR1B10, BRF1, SLC5A3, MS4A6A, CD2, ARSB, PPFIBP1, PLEKHS1, BRI3BP, PPAT, PLN, EMP3, ECHDC3, UBQLNL, COL6A3, H3C10, LRRFIP1, GABARAPL1, L1TD1, ARID5B, NPIPB3, PDE4D, TLR4, GOSR2, VASN, JAML, TDRD7, TLR7, PWP1, DMAC2L, PDE6A, PISD, MATN3, MTHFD2, FECH, SGSM2, SLC38A11, LAP3, SLPI, CDCP1, IL6ST, TMT1B, HELLS, RPGRIP1, DPYD, ITIH5, CFB, GRK3, HEY1, SSH3, VNN1, CALHM5, NINJ2, B3GALNT2, TSPAN6, VDR, GBP4, RELT, ATXN7L1, AEBP1, TUBA1A, SLCO1B3, FNTB, SP5, CHORDC1, PDE6H, GFAP, TIMP1, MGARP, P4HA1, H3C2, ZNF469, ZP3, ZFAND5, ALX1, RGCC, WIPI1, RHOB, IFIT1, STK11, WASF2, KLHL2, GCHFR, CD34, HERC4, U2AF1L4, S100Z, TMEM64, UBL4B, SLC34A2, FOS, MMP19, B4GALT7, TC2N, ARHGEF10, RGS1, RNF122, NKX2-8, EFHD1, PDLIM2, DYNC1H1, MELK, TPM1, HP, SLC25A37, IBSP, ANGPTL7, MSX2, CAPS, CYBA

Column: gm315-S3.XLS-AMD_Genes-Unnamed_2
Caption: from genetic linkage, expression differences (RNA or protein) or localization to drusen in humans [15-**3**]  Additional file 3Table S2. Curated list of genes previously associated with AMD  Click here for file
Genes (279): TNMD, C2, FN1, PRXL2A, ANXA5, HSPA9, C1S, ENO1, VTN, GSTP1, LAP3, CFHR1, H2AC11, DLD, GPNMB, LEP, APOA4, CRYAA, TUBA3D, IGF1, COX6B1, COL6A1, CD9, DIP2C, VCAM1, FASLG, ICAM1, H2BC18, HMCN1, MMP2, RPL6, TUBB4B, FRZB, CALM1, TIMP1, FTL, MYH9, GFAP, DICER1, H2BC5, FBLN5, S100A7, RTN4, TUFM, SERPINA1, CX3CR1, FGB, ATP5F1A, CRYBA1, ISOC1, H1-4, ARHGDIA, TNC, TPSAB1, PRDX1, SOD2, ABCA1, C7, CFH, CETP, PON1, APOH, PLVAP, C9, CFB, CXCL8, CRP, PLA2G2A, RPS19, EFEMP1, APOE, MPO, CCN2, ACE, HSPD1, ARPC4, SPTAN1, GLOD4, SLC25A11, HNRNPD, HLA-DRB1, CTSD, GSTT1, EDN1, LBP, RHO, SERPINF1, TLR4, MACROH2A1, HLA-DRA, H2BC11, ANXA2, COL1A1, CKB, SPTB, CRYGD, TGFB1, HADHB, GUK1, CCNB1, H3-3B, IDH1, TYRP1, TUBA1C, TBCA, COL1A2, TIMP3, TUBA1A, EPAS1, EIF4H, THBS4, TLR3, CRYAB, APCS, SPP2, TGM2, ERCC6, CSE1L, TBC1D7, HSPA8, ALDH1A1, S100A9, BFSP1, OXCT1, LIPC, FHAD1, STMN1, BFSP2, HBA1, TF, H3-3A, TAGLN, CD8A, RBBP4, PSMB5, HSPA5, H4C1, NSUN2, CCL2, LAMB2, LTF, CST3, TXNDC5, HLA-A, SDHAF3, C8G, SLC3A2, CPA4, CRYGS, CAV1, ACTN1, SPARC, AHNAK, PLG, OGN, ASPN, CXCL10, TALDO1, ERP29, SCARB2, SERPING1, ANXA1, ABCA4, NID2, BGN, ARMS2, CRABP1, NOS3, AMBP, UCHL1, HP, C5, VLDLR, FGA, ZDHHC4, C3, C4A, PRELP, CRYGB, DEFA3, GC, LUM, CCT5, ALB, ATP5F1D, FADS1, PEBP1, MT-CO2, C1R, SPTA1, ECM1, IL6, CLU, CRYGC, VWF, APOA1, GSTM1, THY1, LRP6, ATP5F1B, LDHA, COL8A1, HLA-DQA2, ELN, TUBA3C, STIP1, RDH5, HSPA1A, SEMA3B, VDAC1, CA4, VKORC1, SCARB1, CFHR3, IMMT, SLC2A1, ALDOC, YWHAB, HIF1A, CRYBB1, RGR, CP, SAG, EPHX1, ORM1, ACTB, RPE65, C8B, HTRA1, CRYBA4, PFDN1, NOS1, C8A, RBP3, LPL, FANCG, BASP1, S100A8, MMP9, SLC4A1, CRYBB2, HBB, H2BC13, PKM, NOS2, COL3A1, VIM, RNASE4, CCL11, C6, SERPINA3, TPD52, ANXA6, H2BC21, COX5B, VDAC3, FGG, TUBB3, UBB, CFI, CXCL12, TPI1, COL6A2, FABP5, COL14A1, HMOX2, SERPINE1, RLBP1, GAPDH, MFAP4, VEGFA, SAA1, LGALS3, CALB2, ANXA4, ENO2, PSMA6, FBLN1, HMOX1
